Paper: PMC12350049
Gene lists read by software from the paper's tables and supplementary files (Rummagene). Names were converted to human gene symbols, whatever the organism studied; row order is not kept.

Column: ECE3-15-e71990-s001.docx-3-Genes
Genes (12): MT-CO1 MT-ND6 MT-CO3 MT-CO2 MT-ND1 MT-ND4L MT-ND5 MT-ND2 MT-ATP6 MT-ATP8 MT-ND4 MT-ND3
